Paper: PMC11590625 (part 1 of 2)
Gene lists read by software from the paper's tables and supplementary files (Rummagene). Names were converted to human gene symbols, whatever the organism studied; row order is not kept.

Column: 13046_2024_3228_MOESM5_ESM.xlsx-ML017ET_ctrl_vs_ML017_ctrl_tota-ENSEMBL; 13046_2024_3228_MOESM5_ESM.xlsx-ML017ET_ctrl_vs_ML017_ctrl_tota-SYMBOL
Genes (18): TFB1M KRABD2 ZNF544 SLC25A3 NEMF ROMO1 SLIT2 LRIG3 HSD17B4 BICC1 NAV1 PPOX RERE FBH1 MTMR6 PTPRG IGF1 LYSMD1

Column: 13046_2024_3228_MOESM6_ESM.xlsx-ET-24_vs_CTRL-ENSEMBL; 13046_2024_3228_MOESM6_ESM.xlsx-ET-24_vs_CTRL-SYMBOL
Genes (37): ACAD8 OTUB1 KDM1A SLC25A10 CREM BET1 NUP133 ZNF544 KIF7 LYSMD1 SEC22A FADS2 MRPL21 MIDN MTPAP ADRB1 SPG21 MATR3 SLC25A3 MRPS16 LRRC59 KLF7 PTPRG ALS2 GANAB NDN TFB1M ALDH9A1 PLPP3 TMEM263 ITIH5 PLXNB2 EIF4G2 ROMO1 FSAF1 HERC4 DLC1

Column: 13046_2024_3228_MOESM6_ESM.xlsx-ET-72_vs_CTRL-ENSEMBL
Genes (1571): MME MIDN FLNB ZHX2 IFT81 EBF1 SPRY2 ADCK1 TBC1D1 ZNF639 TBC1D5 ROBO2 TMX1 VPS4B TENM4 FILIP1L ZBTB20 ARL15 CDYL NETO2 ARFGEF1 EXT1 DMAC1 NOCT AVPI1 IQGAP1 DDAH1 LDLR GFI1 GPHB5 IRF2BP2 ABHD17A PRDM8 TMED8 RELT TIAL1 SPOCK2 DCAF8L1 TNFSF10 PCLO AFDN TIGD2 KAZN FABP5 PLS3 ZNF621 SRP19 ANXA5 ABRA NEDD9 KCND2 SH2D1A RALGAPA2 CEP78 LBH COL4A2 EPC2 SKIDA1 MCHR2 PLXDC2 TCF7L2 RREB1 RWDD4 MROH9 ATG7 TSLIG3B CATSPERB KEAP1 DUSP22 SRGAP1 SLC15A5 BIN1 GRIN3A EPB41L2 RIGI PML GALR3 FFAR2 FAR2 NRG3 COPS8 MATCAP2 GNAT3 ANO3 IGSF1 ARSJ TRIM44 HPGD FBXO11 CRYBG1 ST14 RHOBTB3 EPS8 CARS1 MYH13 PPP4R1 FANK1 PSKH2 MSL1 TLL1 ACTRT1 ADRA1D FAAP20 POF1B PRKG1 LGALS3 CPLANE1 GYG1 KLF13 IGSF21 PLA2G4A SMIM31 TAFA1 CADPS2 F13A1 LMNTD1 PCDH17 HSPG2 FARS2 TMEM100 ARHGAP19 UACA CD83 OAS1 ZFPM2 MATN2 ADAMTS5 PARP2 RCBTB1 SLC38A4 ACO1 CEP120 C4orf33 VAPA KLF9 SLC4A4 ITPKB MTAP RAB18 PCDH20 DLEU7 HNRNPH3 TPPP3 CHL1 PPFIBP1 PID1 GFPT1 PRR5L FSCB FAM114A1 ERICH4 CENPC COL6A5 ADAMTSL3 SLC30A8 ST6GAL2 CENPW HDAC8 DIAPH1 COL26A1 TCF4 DKK3 UXS1 RAB8B ZDHHC14 SHQ1 FHL1 CSNK1G3 C7orf25 G3BP1 KCNJ3 RAP2B ZXDA PSAT1 EPM2A ZFHX3 LCOR MGAT4C FRMD4B MOB4 CDH7 CALCOCO1 STMN4 ARL6 ABLIM1 DLG2 ENSA UBE3A PDE4D CFAP300 LRIG3 MAGI1 DNMT3A RABGAP1L CBR4 PACRG MAPK1IP1L GNAI1 DPP10 SLC66A1 MGAT5 GADL1 NRP1 CFLAR PKHD1 PMP22 RGS18 TMEM170B FGGY BNC2 DHRS12 MVB12A ZNF544 CD180 TMEM192 MYL6B NFIL3 CSNK1A1 CDH20 SESN3 KIAA1549 ZEB1 SLC25A10 BBX PTPRO CPE IZUMO3 POR EXOC1 NR1D1 ZNF438 ITPR1 CNOT10 TMEM9 RBBP8 CREBBP NRXN3 MTCL1 ZNHIT6 ARHGAP28 SMIM21 MAML3 SIX1 ATXN1 TTLL11 ATP8B1 ENPP6 CXCR3 PTK2 XYLT1 AP1G1 IGF1 LRRIQ3 SLC16A2 FN1 TANC1 NAV3 SLC30A5 ASIC2 KANK1 CEP162 TRABD2B LRRC59 KCNMA1 DORIP1 ARID5B SLC22A23 EFCAB13 KLKB1 ALDH5A1 FAM110B NUP93 FOXO3 RGS9 USH1C ANXA10 HACL1 CPNE4 NSMCE2 LMO2 CDH6 ATP2C1 BCKDHB HMOX2 NIN GJA1 STOM CIMIP1 SGK3 GPR160 MMP3 SFRP2 CSMD1 ATP1B1 SHISA6 ITGB1BP1 HDGFL1 SORCS1 BBIP1 CHN2 CBLN2 IRF4 MEIS1 NCOA1 COMP ENO1 CCNJL ZDHHC9 SLC11A2 FIGNL2 ADAMTS12 GNG11 RNLS CCNB1 ITGA11 SSBP2 NXN ABCC11 LUZP2 MN1 SMYD2 KITLG MCTP2 ETAA1 IFIT2 SMYD3 ABL1 PARD3B UBXN2B SPATS2L AMN BRIP1 CPVL COLGALT2 PRPF18 SLC39A10 RAPGEF6 DNM3 SUCLA2 LYPD6B HOXA3 TBX18 KIAA1217 ASXL2 ETV6 FMN2 ALKBH8 DENND1B PRR5 RERG ANK3 SCUBE3 AASDH CPT1A SDK2 SIL1 RGS1 AGBL1 RAD51B POM121L12 STARD13 ST13 MYO1H PRDX2 MMP16 BARD1 LGALSL VPS36 PPARGC1A PELO CPEB4 VASH2 EML4 SVEP1 BTBD3 VAMP3 KLF7 DUSP16 TMEM260 TIAM1 STK3 GABRA2 NAALADL2 NKIRAS1 ITSN2 NCOA7 USP6NL LINGO1 CYTH3 EEF1E1 PDE5A RASGRP3 ADAMTS20 PAFAH2 TFPI TEX22 VRK2 SYDE2 EYA2 RAB12 POLR3B ST8SIA5 SERP1 SPTAN1 OLFML2B NT5C1B ZFYVE9 FRMD3 OPCML TEK LGR5 GATD1 GAS1 CIMIP6 PLBD1 ADGRL3 WDR27 RASSF9 PLD1 HTR2B FREM3 CYP1B1 CDK14 FHIP1A BBS9 TNS3 PTEN IDO2 FIGN ZBBX CRIM1 DMRT2 TSPAN5 CCDC50 CCDC112 EXOC4 SRI NTM ADAMTS3 NXT1 ADK CYB5R3 DCDC1 SPAG16 SLC6A15 VWA5B1 CDON IGDCC3 AUTS2 TMEM135 RILPL2 TSPAN8 ZNF860 EBF2 MAD1L1 IL1B C2CD2 FOXN2 FADS2 DLG5 COLEC12 RASA3 DIS3L2 ABCA8 DNAH9 RFTN2 PRICKLE2 SP4 CCDC42 CMAS THSD7A IRF1 ART4 BIRC2 SLC43A3 TLE1 ZNF608 IGFBP3 SLCO4C1 SEPTIN9 TLE3 COL5A1 PLEKHG3 MRAP PCGF2 TFB1M MTMR6 POLR1B ID4 ADAM12 UGP2 SNTB1 PLXNA4 FLRT3 GPC3 RBM23 CTIF LRIG1 SMNDC1 ADIPOR2 PTPRR FZD1 EIF4G3 DUSP29 EHBP1 WLS GNAS LHFPL6 TUBA1A SMOC2 PRKAB1 TMPRSS15 PRKCH PLCE1 GRAP2 CUX1 IMPA2 DCT NOL11 SNRK DOCK7 BCL2L10 PPM1L CPA6 FAM76B PTN ESM1 PTBP2 SAXO6 NOB1 PCDH7 ENDOD1 PPHLN1 TNFSF15 LIMS2 CDK12 CELF4 VCL TFDP3 SPATA31C2 VAPB VEGFD PNOC TRAF3IP2 CRTC3 THAP4 TSHZ2 ENG NPAP1 OR2K2 C1orf21 SOX1 NLGN1 EYA4 SNCAIP C9orf85 REST SLC35F6 STARD5 CBLB FOXP1 WDR59 GPR39 PSMA1 ENOX2 GPR180 GLRA2 KIF14 DNA2 KIF6 FRAS1 SPTBN1 GYPC SHLD1 RBPMS KCTD8 PSEN1 SLC4A3 COP1 FBXO32 AREL1 TANGO6 DCHS2 CDKAL1 PGAP1 ARHGEF28 NREP TUB SBF2 GEM SPAG17 BCL9L NARF CAMTA1 KIF5B ADAM28 MEF2A L3MBTL4 FGF20 JARID2 SDHB NR5A2 JMJD1C PEBP4 RAB3IP CHST9 CACNA1E SENP6 MAP3K8 NUAK1 PPM1H APOL6 TMEM132B RDH14 JAK1 TBX5 XIAP PYDC2 ARHGAP24 SH3BP5 JDP2 CP ADGRF1 SLN TYW5 LPL IL24 VAT1L MC4R ADAMDEC1 GTPBP4 P3H2 UBE2E3 C1orf146 PCMTD1 NR4A3 MOCS1 DENND1A CNTN3 BARHL2 PTPRD FEZF1 SYNPO2 ANKRD7 ARHGAP15 CHRD GDF10 CTXN3 UBE2V2 PIP4K2A MRTFA ULK4 NT5C2 BMP3 TBL1X NUDT3 SH3RF1 CCDC91 BNIP3L STAM2 GPM6B SLC38A2 EPHB1 ZNF595 PRMT8 STX16 BCAR3 SLC18A1 AGA RUNX1T1 FAM124B PLEKHA7 SHISA3 SH3D19 RPS6KA5 RBFOX2 MACROD2 DDIT4L PGM1 SPRED2 MED12L ESYT2 ERN1 MARCKS STXBP6 RCOR1 SELENOP TNKS SLC38A9 GFRA1 GRIN2A ATP6AP2 RAPH1 ADAMTS17 PYGB RNF145 HAPLN1 INSR COX18 ATG10 PPARG HPS1 PRDM1 AFG1L ZNF786 ZNF273 HOXA6 ANK2 AK4 NEMF PLSCR4 NTRK3 MTA3 OXR1 GATA6 ZNF475 NPAS3 FASLG MOGAT1 MPDZ CACNB4 TNRC6A GALNT7 NCKAP5 CD2AP ARSB SATB1 YTHDF3 PLET1 ARHGAP29 CCBE1 PTGS2 TEAD1 NUDT4 EN1 CD36 TGIF1 SEMA6A PPFIBP2 VPS53 FSAF1 RBFOX1 ITPR2 FAM216B LRRC38 PDK4 DAPK2 CLEC14A TM4SF4 GREM2 USP46 NT5E TNP1 PDZRN3 ETS1 FZD4 LY6H KIF26B SLC39A8 CHODL BTG3 ATP9A CLSTN2 ISM1 GRID2 PPP1R12C NCOA4 ZSWIM2 SRSF4 ZNF641 TMEM263 VPS13A SEC22A PLEKHA8 BEND3 GALNT10 CCDC3 GPC6 NHSL1 PNMA8A EPS15 WDFY3 NLGN4X INTU MBOAT1 DAAM1 LRBA MYOM2 UROS SEPSECS EYS FOXN3 ALS2 TAFA2 CCNY DRC8 DUSP1 MIGA1 SLC30A1 REV1 PRR16 CD28 ANKK1 MGLL GPBP1 SNTB2 ANGPT2 GPR84 IP6K2 CLINT1 TRIB2 SNAP47 HHIPL2 SREK1 MBP ZP4 TBC1D22A ANKRD30A CSK ADGRA2 AKT1 TRPS1 TPCN1 DCANP1 SIM1 PLPP1 ELOVL6 HAS2 ADGRL4 MRPS27 HMG20A ZNF385B LRP1B RBMS1 APCDD1 MAOA PALMD CHRNB1 PATJ PHKG1 RERE YTHDF2 SPC24 ROBO1 UTS2B KIF21A ANXA1 LPP MOB3B EPS15L1 BOC RFXAP ILRUN CNIH3 SERBP1 SOX11 NKD1 ARHGAP17 BMPR1B LAMA4 TRPC5 CEMIP MSH6 DCP2 TNFAIP3 MRPS23 CCNL1 CAMK4 DUSP4 LRFN5 LRRC4C YIPF7 CSNK1A1L NRG1 GATA3 AMBRA1 PARP16 BICC1 ZFAND6 MYO1B TP53BP2 PRKN LRMDA ITGA4 CNOT2 CIMAP1B IQCJ-SCHIP1 NRG2 FRMD6 ANKRD11 TECRL AKR1C1 KIF2C FBXW11 SPI1 CAPNS2 ASCC1 CALN1 LIMCH1 ILF2 FER PDE6G PDE4DIP HERC4 PTCHD4 TBC1D2B LOX PIEZO2 TNFRSF21 KCNAB1 PISD PBK ACTL7B KCNS2 FCHSD2 MRRF ADH1C PEX11A TGFBR2 KLF5 LHFPL2 KCNJ2 CDCA2 STMND1 APOBEC4 RIMKLB DHFR2 TEX47 TMTC2 SERTM1 IFI16 HUWE1 MEF2C TSPAN11 FRYL OLFM4 NPBWR1 ZNF385D ARHGAP10 FBXW8 TYRP1 ADGRA3 LRRTM3 MEOX2 NFIX GLI3 EIF2S1 PDE10A CCDC179 IRX1 SCEL ENTPD4 TEF GALNT2 PCK1 ACTN1 ATP8A2 DISP1 CAMK2D CLIC4 SDK1 PKNOX2 ARID1A EFNB2 GABRA3 MAP4K3 RAB1A DUSP26 ZNF423 HABP2 ZZZ3 TRMT11 PJA2 NKX6-1 FMNL2 DAB1 DSE HDAC9 ARHGAP31 SLC25A3 BTBD1 DYNC1I1 PTGFR EFNA1 SLITRK6 SMC2 PPP2R2B CACNA1C ATP7B PRKAR2B SCML2 ADAMTSL1 TIAM2 PIK3C2G POLR2A PPP2R5C CITED1 PYGL PDE4B SSH2 RFX3 KLF6 ZMAT4 NCOA3 MMP2 SKAP2 HS6ST2 DHX15 ZSCAN2 ZFP64 RSPO3 CDK17 RGS3 ACTR3 TXNL1 MICU1 EVA1A MEDAG PAG1 FBXL7 CCDC81 LIPC STEAP4 ARHGAP12 AFF3 ZNF629 DUSP10 ADGRV1 PPARGC1B LRRC69 ALG14 MTTP CABYR USH2A ELMO1 APBB2 MOSPD2 IPO5 DIP2C FZD8 SH3GLB1 LAMC2 RASAL2 ANKRD22 ANXA2 AASS P2RY1 RHOBTB2 COBL AFG2A CSRNP3 ATP5MC2 LCORL RHOA SAYSD1 ZFAND3 ALKBH2 MLIP IRS1 RCAN2 IKZF2 METTL15 HLX SEC31B TWIST1 DIAPH3 DNAAF9 GBA3 PLCH1 NCKAP1 PSD3 CPXM2 E2F7 TNRC6B WWOX FCRL5 PDE1A SLC5A7 KRR1 SLCO3A1 STAT5B MAT2B ERCC3 FSTL4 SH2D4B IGF1R NIPAL3 CRISPLD1 EPSTI1 TNFAIP8 DPT FAP GSK3A C6orf118 NFAM1 PGRMC2 PLXNA2 ADCYAP1 CRIPT ESRRG MAPK1 SH3KBP1 RASSF8 SGF29 MYLK4 PHACTR3 EYA1 LMO4 CCDC196 INSIG2 CAPN13 DOCK11 ADORA1 TLN2 PLCB4 CCN6 ATL2 ENAH THSD4 ATOH8 XPNPEP1 STON2 GPLD1 ACAD8 CDC25A NAA16 DCP1A NAT1 CALCRL INO80D NUDT12 PDZRN4 NRIP1 GBE1 SETD7 COL15A1 FANCE RASL11B LAMC1 CARD11 OR14I1 NIBAN1 SYNPO FAM13A LANCL2 WNK1 STUM UNC5D AGTR1 PRICKLE1 PLPPR4 ERP29 HEBP2 VWA3B NFIA ACTR3B SYNE2 CDO1 GRIN2B DCLK2 PTPN14 BBS10 FAM240A TOX NTNG1 UAP1 LY86 BICD1 MCC CTSL DDX18 G6PC1 RTN4 TTC28 TCEANC PPP1R3B DCTN4 CKAP4 ESR1 SPTLC3 GLRA1 ANKRD50 AEBP2 MKI67 ACACA CDK6 CDKN3 ATOSA PRKX ZSWIM6 CNTNAP2 ZNF804A ARL8B LMO3 ACTBL2 MARCHF3 FKBP1A NMUR2 FIBIN LPAR6 RAB4A DCAF12L2 MS4A10 ROMO1 LTBP1 SPIDR USP3 CDH5 SCML4 MICU2 GCLC ARHGAP35 CHSY1 TLR10 RAB11FIP2 SLC35H1 ERC2 LITAF P2RY10 CASP7 RAD21L1 G6PC2 TSC22D2 KLB S100G PCSK5 CITED2 RNF217 LYSMD4 EMILIN1 KDR PDE3A RSBN1L ASCC3 PLAGL1 CLRN1 CREB5 ARHGEF7 SPACA1 ART3 TSPAN32 TSPAN18 SH3BP4 BTNL9 LINGO2 SURF4 SGCD BMF SCAMP1 NDN TACC1 TUBA1C SORL1 STK11IP PPIB RARB XPNPEP3 B3GLCT SMU1 CTTNBP2 RGS13 SERP2 SPOP MAD2L1 MYO5B TAFA5 SLC44A5 TRAK1 EMP1 DAO RBM24 SMAP2 FTMT COL6A1 SEMA3D SLC9A1 ZNF518B ST6GALNAC3 EIF3H ATP6V0C DLC1 PREX2 SUN3 ECI2 RSBN1 CHRNA9 ITGAM FGF1 LRRN3 MRPL13 DMRTA2 ANG OLFML3 CNTNAP5 OR6Q1 PALLD RAD51AP2 CFDP1 SHISA9 RLBP1 SLC35B1 ARHGAP42 GALNT15 MITF LMNB1 PSIP1 SMARCA2 FAM135B SEPTIN10 VRK1 CDK13 TMEM140 IRF2 TEX261 ASPA COL6A3 FBLN5 SOX9 EPHA4 MERTK GADD45A FGD4 APC SMIM20 RIPOR2 TRO TMEM45B SLMAP MDM4 PCNX2 CDK1 TNN STON1-GTF2A1L SYCE1L CHRNA6 H3C6 SNX31 AXDND1 ARMH3 RPUSD1 PRDM6 THBS2 UBE2H FSTL1 IL1RAPL1 OPHN1 MGMT ZBTB14 ADGRL2 GNA13 PHLPP1 COL23A1 COL12A1 SMAD1 ZBTB33 COL4A1 PRRC1 HIVEP3 KCNK2 EPHA3 BRINP3 MYO10 FAM50B SBSPON STRIT1 ALDH1A3 PSMG4 CFAP20DC PPP1R9A SLIT2 CYP2F1 LIMS1 GNG2 GLIS3 PTGER2 ITGA5 LIX1 EIPR1 KCTD12 COTL1 FGD6 RASGRF2 PCDH18 FA2H MBNL1 DUSP6 TXN2 NFIB IFT70A TMEM38B KCNC1 ANKRD55 LSM6 CEP41 NEFM SHISA2 CHD6 MFF TVP23A COL3A1 MAP4K4 OPRK1 BMPER FAM184A SMG6 DNAJC5B PTPRG CHD9 ALK RIOX2 SLC7A6 CUBN KLHL12 ME3 STIM2 GRM7 ITGA1 SLC6A4 PARP6 SPG21 PMS1 ZC3HAV1 ADRA2A ALG9 GPR171 CDYL2 TBC1D9 SMTN RANBP9 NR1H3 ZMYND12 TARS1 GAB1 DPY19L2 CDH11 KCNE4 EGF RFPL4B ZNF239 CYP26B1 RORA FBXO46 TENM2 NTRK2 NCOR2 ACTR8 ENTPD6 LHX8 KCTD10 C8orf48 MRPS28 DLL1 SSH1 TBC1D4 FAM168A BTG1 LSMEM1 GPC4 C8orf34 AGPAT4 CDRT4 SUMO4 ITGB5 LSM11 DPYD NCOA2 CEP128 TUT7 COX7B2 EDNRB PRNP PDE9A ZPLD1 RUNX2 CRACR2A PHLDB2 APOL3 VTCN1 LGI2 SIAH1 PXDNL THBS1 CLDN23 RIN2 DMTF1 MYO18B KCTD2 PTTG2 OSTN RGS2 COMMD3-BMI1 ZUP1 CRACD PHTF2 ZFAT CREM RAI14 EPB41L1 NMBR BTBD9 KRABD4 DAD1 UTRN SLITRK1 CDH2 GSPT1 CYTIP PLPP3 SLC35F5 CTNNA2 SLC8A1 GMPR RBMS3 HECTD1 TRAFD1 PCSK6 OSMR HSD17B6 CDC42EP3 BMX PLPP4 IMPG1 TMX3 TLE4 SP3 CRY1 ACSS2 FBN1 PTH2R SYT12 TENM3 SGCZ SPRY4 CDH8 FAM13C XRCC4 SHTN1 FHIT GSAP KLHL36 ARHGEF3 CD109 SNRPF ATP23 POLQ SPARCL1 GPM6A BCAS1 SLC35A3 TFAP2C PDCD6IP RTRAF FRMD4A PLCL1 MCHR1 ALDH1A1 ARHGAP18 ZNF770 CMKLR1 MAF THSD7B ZBTB40 ECPAS DYNC2LI1 RSPRY1 TGFBR3 RBM7 KRTAP11-1 SNX27 ARL4A CDH9

Column: 13046_2024_3228_MOESM6_ESM.xlsx-ET-72_vs_CTRL-SYMBOL
Genes (1574): OLFML2B TSPAN18 AMBRA1 PLCE1 DMRT2 FGD4 CDK17 CLDN23 PTK2 ILF2 PID1 VRK2 KCTD8 SLC11A2 PELO USP6NL SNX27 DCAF12L2 INO80D RUNX2 POLR3B ENSA DHX15 STK11IP NRIP1 SMYD2 ERP29 LITAF C6orf118 ALS2 SGK3 AXDND1 EVA1A ALK GATD1 FAM124B KIF5B CDON ZBTB20 FHL1 PLPP1 HUWE1 JDP2 ELOVL6 EHBP1 ESYT2 PLXNA4 DLEU7 PDZRN4 FAM216B PCNX2 PJA2 GPC4 NPAP1 CSNK1A1L ATP6AP2 FCRL5 USP46 FEZF1 SEPTIN9 FANCE SLC38A9 SRSF4 ANXA2 COLEC12 STMN4 CITED2 MATN2 CYP1B1 AGBL1 RASAL2 KEAP1 UROS GNG11 BMPR1B EDNRB LRMDA ADH1C PSAT1 DHRS12 MN1 CPA6 PTPRD SLCO4C1 SH3RF1 CTNNA2 CHRD COX7B2 DNMT3A TUB IP6K2 SBF2 EN1 MPDZ MRAP GLRA1 ATP8A2 KLKB1 ANXA5 SLCO3A1 TM4SF4 IRS1 HMOX2 SMC2 COLGALT2 RBM24 PHKG1 TMEM263 KCNAB1 ETV6 PLS3 CFAP300 GALNT7 MAPK1IP1L PLEKHA8 MICU2 ADGRV1 CHRNA6 COBL FREM3 CNOT10 CHL1 JARID2 SVEP1 ASIC2 ENG CDRT4 PDE5A SSBP2 ALKBH2 WLS LAMC1 FOXO3 TMEM45B CRTC3 ITPR2 GRIN3A TEAD1 NSMCE2 EPHB1 BARD1 TEF CAPNS2 SLC9A1 DCHS2 TSLIG3B RCBTB1 PPP1R12C SUCLA2 RAB4A TBC1D2B SCUBE3 SLC38A2 MIGA1 SYDE2 PRMT8 SUN3 STXBP6 UAP1 IFI16 HDGFL1 SPI1 PTN CALCRL ZFAT ATOSA CCNB1 MACROD2 ZHX2 FIGN GPR180 PTH2R EFNB2 XYLT1 MICOS10-NBL1 TFAP2C NUDT3 CHRNA9 KANK1 CDH8 XPNPEP1 NPBWR1 SLC43A3 CHD9 EMILIN1 RASGRF2 TFDP3 SEPSECS ETAA1 CIMIP1 ERN1 DNAJC5B HS6ST2 CD83 SOX9 MAOA RABGAP1L CLIC4 BICC1 SERBP1 KCNMA1 FRYL PIK3C2G PPFIBP1 ENPP6 FSAF1 NT5E CCDC179 LHX8 ANKRD55 OPCML TLL1 SLMAP DCP1A ESRRG RAP2B POLQ ZNF621 TOX PRDM8 EFNA1 FHIT ADRA2A MOGAT1 RHOA PRKCH SLC35B1 CDH2 TMEM38B PTPRG DNA2 FAAP20 DRC8 TRABD2B BCAS1 DCANP1 DSE SYNPO ZUP1 CARD11 ARHGAP28 SPATA31C2 ZNF423 SLC39A8 LRRC38 MMP2 LPAR6 NMBR TSHZ2 ZNF786 ADRA1D RSPRY1 YTHDF2 TLR10 BBS9 ITGB1BP1 BEND3 TNFSF10 YTHDF3 ADAM12 PDE4DIP PTTG2 SKAP2 PRPF18 FARS2 PRNP FLRT3 PTPRO DPP10 ROBO1 RASGRP3 ART4 BCL9L NCOR2 PALLD UBE2E3 CDH11 MSH6 CKAP4 ENO1 PEX11A TIAL1 ENTPD6 CD109 KIAA1549 RGS18 ST6GAL2 NTNG1 ENOX2 EMP1 C8orf34 TEX47 ANKRD50 TAFA1 C4orf33 IKZF2 PPIB IZUMO3 MBOAT1 EPS15L1 HAPLN1 PDE6G PKHD1 CTXN3 FMN2 TFB1M TCEANC CEP41 KIF14 POLR1B ITGAM EXT1 ARSJ ZMAT4 DMRTA2 SMIM20 CCDC81 CRISPLD1 MAT2B ADAMTSL3 YIPF7 CITED1 PYGB SH3BP5 MRPS27 IRX1 MVB12A MMP3 SYCE1L SYT12 RGS1 CIMIP6 PATJ AREL1 ASXL2 MRRF GALR3 GAB1 LAMA4 PGAP1 PRDM6 SUMO4 CCNY EPS15 MEIS1 SMAD1 SPARCL1 KCTD12 DOCK11 ASB3 TPPP3 TIAM2 MTTP SRP19 NTRK3 MAML3 PCDH18 TRAFD1 CDC25A KRR1 TYRP1 MYOM2 RIGI RASA3 BIN1 SIL1 CMAS UBE2V2 OXR1 TBL1X RREB1 CACNA1E TMPRSS15 VPS53 BMF TRIM44 STARD5 SGCD ANKRD30A ZZZ3 GRAP2 LRRC59 HHIPL2 VTCN1 PCK1 FASLG CNTN3 ZNF629 SLITRK1 MRPL13 SH3BP4 SLIT2 CYP26B1 ADCYAP1 CPE MBNL1 SOX1 RGS13 PRR16 CEP120 H3C6 BBS10 VWA3B RSBN1 CDH20 TMEM9 SLC5A7 RNF217 SLC4A3 GPR84 FBN1 LRRTM3 TUBA1A MITF LGI2 GSAP PRKG1 DPT SAXO6 KIF6 ATXN1 STRIT1 RAB3IP AEBP2 THBS2 TSPAN8 NRXN3 RFXAP RAB18 SGCZ ARHGAP15 GNG2 PTPN14 TLE1 GBE1 GREM2 CENPC RCAN2 ESR1 PLEKHA7 ARL4A IMPA2 VAPB FRMD4A RFPL4B SENP6 PTGS2 USH1C CHODL USP3 SH3GLB1 MMP16 MGAT4C DAO BOC AKT1 TNFAIP8 LCOR DCP2 LYPD6B KIAA1217 CTIF SLN LAMC2 RAB12 CREB5 DUSP10 ADAMTSL1 IFIT2 PRDX2 PDE10A ZFP64 AVPI1 GCLC HOXA3 INTU PPARG CABYR CXCR3 SPOP STUM ATL2 SH3KBP1 ZP4 CPXM2 GFRA1 DDAH1 PDCD6IP TMED8 LMNTD1 SPRED2 GTPBP4 HERC4 ZNF860 FBXL7 ZNF273 FAM110B GATA6 FZD4 TEX22 LINGO2 NCOA3 IGSF1 ADGRA2 BRINP3 XRCC4 GNAT3 COL4A1 FMNL2 ALDH1A1 NFAM1 STOM PDE4B TPCN1 RTRAF ANK2 TACC1 NOCT SH2D1A BBIP1 ITPR1 ZNHIT6 PRKN ZBTB14 DAPK2 C2CD2 DPY19L2 PPM1H MICU1 FRAS1 ARHGAP19 RWDD4 EYA1 TNP1 GPBP1 PXDNL ZNF239 C1orf146 PDK4 TIAM1 MYO5B SAYSD1 CAMK4 PARP6 IL1B FAM13A ITGA11 DNM3 ARL6 TBC1D1 LYSMD4 HIVEP3 TBC1D4 REST RERE SMYD3 RCOR1 SLC25A10 MDM4 FIBIN LINGO1 GPR160 GABRA3 KLF9 HACL1 SHLD1 TMEM170B PGM1 TCF7L2 LY6H SETD7 PSMA1 VCL CEP78 DUSP26 BTG1 MTCL1 ANXA1 APOBEC4 ARID5B NFIA SNTB1 RTN4 ZNF608 JMJD1C TNN TRMT11 BCL2L10 CAPN13 KAZN ZNF385B ECI2 TAFA5 ABLIM1 NEFM COL4A2 HEBP2 LUZP2 TMEM100 CRACD TMEM135 WDR59 TMX3 ZFYVE9 ZNF385D RAB11FIP2 ITSN2 S100G ST13 ANKRD7 AFF3 TANGO6 CYB5R3 PHACTR3 PLA2G4A FLNB CBR4 AASS ITGA4 APOL3 SLC6A15 TSPAN32 TECRL COL6A5 TNRC6B P2RY1 MYO10 IGF1R KCND2 ACTBL2 PLXNA2 IMPG1 MYO18B PRKAR2B PRICKLE1 NUAK1 TENM3 DHFR2 IGDCC3 EPB41L1 SBSPON GSK3A CCN6 SSH2 NOL11 GRID2 LRRC4C PRKX NMUR2 MME AK4 CARS1 DAD1 TXNL1 FRMD6 UTRN SIX1 NDN SORL1 DDX18 METTL15 PLCB4 NAT1 SH3D19 TNFSF15 CHST9 FZD8 CYTIP FBLN5 SFRP2 RANBP9 ZNF438 SKIDA1 DNAAF9 BICD1 OLFM4 CDO1 EPHA3 TLE4 CCDC196 VEGFD LIMCH1 LY86 TBC1D22A CRY1 GALNT15 SLC18A1 PYGL BRIP1 COP1 GJA1 CRIM1 DCLK2 TBX18 SLITRK6 LOX WNK1 SDK2 ART3 DYNC2LI1 CFAP20DC GPC6 ABCA8 TAFA2 MYO1B ACTR3B SIM1 PDE9A SSH1 CTTNBP2 ATP23 LIMS1 PLCH1 COL23A1 FAM50B MCHR1 SLC25A3 MAD2L1 VPS4B ENDOD1 JAK1 CHSY1 SLC30A5 FAM240A ELMO1 VPS36 POLR2A LDLR ASCC1 NCOA7 ZC3HAV1 TLN2 RELT PSEN1 CBLB KLHL36 RBM7 STK3 HPS1 STARD13 EIF3H SMIM21 ACTN1 LANCL2 MC4R ADAMTS12 FCHSD2 ITPKB PPM1L RBBP8 FABP5 FOXN3 ZSWIM6 CCDC42 TRPC5 FTMT CALN1 POM121L12 KCNJ3 MTA3 POR AFDN BMPER THBS1 HNRNPH3 MOSPD2 SMTN MAP4K3 HTR2B RARB ACACA FILIP1L RILPL2 CPVL NXN TRPS1 EYA4 ADIPOR2 TMEM192 GADD45A RASSF8 GRM7 UTS2B PALMD RIOX2 GDF10 BMX EYA2 MRTFA NT5C1B LRBA G3BP1 BTBD1 TMEM260 PCDH20 NFIL3 NLGN4X AMN SEC31B LRIG1 KCNJ2 CPLANE1 SLC6A4 SRI FANK1 ACAD8 ARHGEF28 PRKAB1 OR2K2 IRF4 TUBA1C MLIP MYLK4 PARP16 ERCC3 HAS2 NCOA1 IDO2 SCEL WWOX NAA16 ZMYND12 MYH13 TRO FBXW8 STIM2 STON2 DLL1 CSMD1 PDE4D ADCK1 PEBP4 ARHGEF3 RFX3 ETS1 SLC44A5 PPARGC1B SLC7A6 VPS13A KRABD4 RERG RAB8B SURF4 FAM76B DIAPH1 SNAP47 ZNF639 SCML4 ZBTB40 FAP COL26A1 NFIX GATA3 ATG7 ARHGAP18 C9orf85 EEF1E1 TANC1 NEMF PSKH2 DPYD NLGN1 MOB3B FBXO11 COTL1 MS4A10 TVP23A LGR5 ATP8B1 CFLAR PYDC2 HABP2 LMO4 MTAP SESN3 ESM1 ASCC3 CCDC91 GADL1 ABHD17A FZD1 PLEKHG3 ILRUN FAM184A SREK1 LMO3 SPC24 SP4 TENM2 DLG2 CDH6 CD2AP MCC GPC3 PLCL1 TMEM140 IL1RAPL1 IQGAP1 EML4 SPRY4 CASP12 GFI1 RBPMS STEAP4 ROBO2 LTBP1 XIAP PCLO CFDP1 RLBP1 TRAF3IP2 CREM SEC22A DLC1 ALG9 FOXN2 SLC15A5 SPAG17 RHOBTB2 SCML2 PIEZO2 AP1G1 GMPR TCF4 GPHB5 DORIP1 PTBP2 KIF26B ZNF518B RPUSD1 FGGY FSCB DCTN4 ZDHHC14 LMNB1 RIN2 CLEC14A PPP4R1 BTBD9 CALCOCO1 MED12L PAG1 AUTS2 FAM13C NR1D1 OSTN TP53BP2 RSBN1L NIBAN1 LMO2 TGFBR2 APBB2 SLC35F5 ADAMTS17 EPC2 PHLPP1 EBF1 DMTF1 NR5A2 SLC38A4 BARHL2 TLE3 ZSCAN2 DUSP1 GALNT2 KDR ATP2C1 NT5C2 THSD4 KRTAP11-1 SH2D4B KLF13 RORA CLRN1 CDYL2 CSRNP3 THSD7B LRIG3 PLXDC2 PLD1 ACSS2 PSD3 BNIP3L KLF5 ARMH3 ST14 PNOC OLFML3 PCDH17 PRICKLE2 LIPC SPAG16 CLINT1 DYNC1I1 PPHLN1 UBE2H GLRA2 DIAPH3 VRK1 GSPT1 SLC30A8 PLPP4 EPHA4 CCDC3 DCDC1 ENAH FSTL4 PBK ZNF544 PREX2 DAAM1 CENPW SPACA1 NCOA4 SATB1 POF1B GPM6B C1orf21 LBH RSPO3 SMG6 HMG20A MIDN FSTL1 BBX PRR5L PCSK6 C7orf25 PML LRRIQ3 EPM2A DIP2C INSIG2 RIPOR2 TEK RUNX1T1 ADAMTS20 MEF2A RAB1A P3H2 THSD7A FGD6 CNTNAP2 ADAM28 SLC35A3 CNTNAP5 GAS1 RBFOX2 LGALSL XPNPEP3 SHISA9 CCDC112 PPP1R9A SLC8A1 ARHGAP12 RALGAPA2 RPS6KA5 IGSF21 TNKS FIGNL2 CUBN ACTR3 SHTN1 KLB ADORA1 KCNS2 HSPG2 CACNB4 DCT L3MBTL4 VAPA INSR NIPAL3 NCOA2 SIAH1 FBXW11 PPP1R3B KLF7 ARFGEF1 SNRPF TSPAN11 BTNL9 SMOC2 ADGRL2 ABRA RAD51AP2 ZXDA ATOH8 ZSWIM2 AGA COPS8 ANKRD11 GYPC ARHGAP10 UNC5D STAM2 SLC35H1 CRYBG1 ADAMTS3 TENM4 ABCC11 ARHGAP29 CDK1 HOXA6 NR4A3 MEOX2 ADAMTS5 CCDC50 ZNF804A CCBE1 PNMA8A LIMS2 PTGFR DIS3L2 DUSP4 FAM114A1 EPB41L2 CDKAL1 SERP2 NXT1 CSNK1G3 CEMIP ADK MRPS23 FAM135B IPO5 FOXP1 MARCKS ACTL7B RBM23 CEP162 RFTN2 NIN ZEB1 AGTR1 LSM11 CAMTA1 STMND1 RBMS1 ALDH5A1 CAMK2D CPNE4 PCSK5 LRRC69 MYO1H SLC4A4 MARCHF3 CCNL1 ZBTB33 FAR2 FHIP1A PLET1 ERC2 PPP2R2B SOX11 PGRMC2 ATP5MC2 P2RY10 EXOC4 PCGF2 PRR5 SYNPO2 CD36 PMS1 LHFPL2 RBFOX1 MERTK GNAS ZNF770 PMP22 PPFIBP2 B3GLCT ANKK1 BNC2 RIMKLB MCHR2 ADAMDEC1 FGF1 MRPS28 CADPS2 PPP2R5C RNLS MAPK1 SNRK ZPLD1 ATP6V0C HDAC9 PTCHD4 CACNA1C HLX FAM168A MYL6B SRGAP1 ATP9A RASSF9 FFAR2 CD28 ACO1 CDYL DDIT4L COL15A1 HECTD1 SOD2 AGPAT4 TNRC6A MEF2C ALDH1A3 CUX1 SHQ1 RDH14 NKX6-1 ROMO1 ITGA5 RAPH1 CDCA2 PLPPR4 TMTC2 UACA CIMAP1B ZNF641 ULK4 ARID1A OR14I1 CELF4 ADGRA3 CCNJL ANGPT2 GYG1 KCTD2 KIF2C CDH7 IRF2 FADS2 GPR39 ARL15 TXN2 MFF OSMR RGS3 TGFBR3 MAD1L1 NRG3 GNAI1 COL6A3 KIF21A TGIF1 EBF2 FBXO46 NOB1 CYTH3 USH2A NPAS3 IGF1 ITGB5 FKBP1A CRIPT EPS8 COMMD3-BMI1 SYNE2 PARP2 SERP1 SLC22A23 SNX31 PTGER2 ITGA1 RAPGEF6 LCORL TBX5 SP3 CHN2 ADGRL3 COL6A1 CDH5 OPRK1 ARHGAP42 NCKAP1 FGF20 MAP4K4 VAT1L ANG ANXA10 RAD21L1 ANKRD22 FA2H MCTP2 OR6Q1 CNOT2 IGFBP3 ST8SIA5 LRFN5 RAI14 STAT5B PTPRR UBE3A TFPI CYP2F1 ARHGAP35 ARSB NUDT12 CDK12 TEX261 NRG2 MATCAP2 NAV3 CP COL5A1 SPTAN1 DNAH9 DMAC1 TARS1 SPRY2 SGF29 PLAGL1 LPL NHSL1 MAP3K8 ACTRT1 KITLG ARHGAP31 SORCS1 ECPAS PCDH7 TNS3 SLC39A10 NREP ZDHHC9 VAMP3 BTBD3 LSM6 SPTLC3 CSK ZFAND6 CASP7 WDFY3 PPARGC1A PDE1A CDH9 RNF145 TRAK1 IFT81 ZFHX3 COL3A1 GPLD1 PSMG4 BMP3 CDK14 ALG14 SHISA3 EIF4G3 SPIDR LGALS3 NTRK2 EIPR1 MGMT DCAF8L1 UGP2 GRIN2B STON1-GTF2A1L SLC66A1 HDAC8 CDKN3 CPEB4 ATP1B1 TIGD2 FER TSC22D2 NUP93 MOB4 NUDT4 EPSTI1 SMARCA2 KCNE4 GLI3 NRG1 ATP7B SMAP2 TYW5 KCTD10 IRF2BP2 LRRN3 PLSCR4 TWIST1 SMU1 SHISA2 AFG1L AFG2A ISM1 LIX1 SDK1 CD180 TNFAIP3 NTM NRP1 PHLDB2 MGAT5 ENTPD4 SERTM1 COX18 DAB1 CREBBP GPM6A GALNT10 PISD GPR171 APCDD1 G6PC1 CMKLR1 TBC1D9 DUSP6 CATSPERB ANO3 MBP CSNK1A1 PACRG SMNDC1 UBXN2B GFPT1 NEDD9 CHRNB1 SPTBN1 DISP1 FBXO32 MSL1 UXS1 PHTF2 ANK3 EYS ADGRL4 DUSP22 CBLN2 TBC1D5 EIF2S1 TTC28 ALKBH8 ARHGEF7 RGS2 ATG10 SEMA3D PSIP1 FRMD3 RBMS3 MKI67 LHFPL6 EXOC1 TMX1 PCMTD1 IRF1 NARF PIP4K2A EGF STX16 NETO2 ZBBX SPATS2L COL12A1 SPG21 AKR1C1 NCKAP5 HSD17B6 APC SDHB TNFRSF21 CDK6 GLIS3 THAP4 CRACR2A FRMD4B ARHGAP17 CDC42EP3 ZNF595 BCKDHB LRP1B EFCAB13 WDR27 PRDM1 SNTB2 TSPAN5 PKNOX2 APOL6 PTEN ME3 IQCJ-SCHIP1 MOCS1 G6PC2 NFIB PRRC1 DENND1A KLHL12 MGLL TMEM132B GEM KCNC1 PARD3B RGS9 SEPTIN10 SPOCK2 KLF6 C8orf48 TTLL11 KCNK2 SLC35F6 ST6GALNAC3 ASPA SMIM31 SLC16A2 IFT70A CEP128 PDZRN3 ERICH4 SCAMP1 CDK13 NKD1 MEDAG OPHN1 ARHGAP24 NKIRAS1 GABRA2 SNCAIP TRIB2 SLC30A1 PLBD1 ADGRF1 DUSP29 PAFAH2 MAF DKK3 E2F7 DLG5 CPT1A ABL1 BIRC2 DENND1B AASDH RAD51B COMP GBA3 CLSTN2 CNIH3 PDE3A ARL8B MROH9 MAGI1 NR1H3 ACTR8 VWA5B1 SELENOP BTG3 CTSL PLPP3 GRIN2A LPP SHISA6 GNA13 ID4 LSMEM1 REV1 SEMA6A OAS1 MTMR6 IL24 HPGD BCAR3 TUT7 NAALADL2 RHOBTB3 ZFPM2 FN1 ZFAND3 RASL11B VASH2 CHD6 F13A1 DOCK7 DUSP16
